Source: Rummagene, which extracts columns of genes from supplementary tables. Genes are given as human symbols even where the study used another organism, and not in the table's order.

Genes (416): TOP2A CUX2 WBP2 MND1 TENT5C CYSTM1 NUSAP1 ASPM TSPO LGALSL ADGRE1 GYPC RRM2 PAGE2B LILRB3 GYPB TTC7B GUK1 MAP2K3 IL1R2 C1QA SOD2 CYP4F3 NRGN VWCE CD160 ARG1 PCLAF LHFPL6 PLBD1 ODAD4 HP BCL2L1 DYSF TNFRSF10C SIGLEC5 ABLIM3 SERPINF1 ZMAT4 GZMK ORM1 HBQ1 MKRN1 LILRA4 FGF9 HMBS FOSB HBM FREM3 GYPA NFIL3 CLU EGR1 LTBP1 GK SLC7A5 SRXN1 PLS3 YOD1 MXI1 FOS SOCS3 CXCR1 FAM20A BCL6 H2BC9 CENPW TMOD1 SELENBP1 SCO2 IFITM3 ACSL1 OLR1 ASGR2 CEACAM8 SELP BPGM SMIM24 RHCE FBXO6 TMEM158 NPRL3 PLEK2 GPR146 BST1 SLC2A1 PINK1 NINJ2 C1QB TREML1 ABCB1 PYHIN1 CTSD BPI KCNJ15 TRIM10 RAB13 TUBB2A PYGL UBXN6 PGLYRP1 RNF24 RUNDC3A CR1L RTN1 TNFAIP6 H2BC6 RNASE3 NRN1 ABCG2 JAZF1 H2BC8 ACKR1 H2AC18 ACP3 MMP9 TMCC2 SEC14L1 YBX3 DEPDC1B TAFA1 B4GALT5 PROS1 ATP6V0C UHRF1 PDZK1IP1 MMP1 PF4V1 GADD45A GRN SERPINB2 HMMR PROM1 TIMP1 PEAR1 MYL4 ITLN1 APOBEC3B H2BC10 H2BC12 H2BC7 PLSCR4 GLT1D1 ABCC4 PROK2 CHI3L1 GLUL HLX FPR2 H2AC14 KLRB1 ADM H2BC21 MYL9 NAMPT GK3 SLC25A37 TRIM58 TMEM176B MMP8 DTL HBB ADAMTS5 FLACC1 BEX3 SULT1B1 HSD3B7 TAL1 XK STRADB SUCNR1 DYNLT5 TBX21 HK3 NCF4 CETP KLRK1 CXCL1 ZNF850 UBB MXD1 MBNL3 ELANE PPP1R15A FOXO4 HAGH RNF10 CDKN3 GUCY1B1 CLHC1 CMTM5 CTSG SMIM5 H2AC8 CREG1 NAP1L2 MPP1 FOLR3 TDRD9 E2F1 HBD KCNH8 ANXA3 ERFE AQP9 OLIG1 TMEM52B ARL4A NME4 E2F2 SLC22A4 KIF11 INHBA BAG1 FNBP1L MBOAT2 CMTM2 SLPI RETN KLRC4 BBOF1 FCGR3B LDB2 ADIPOR1 LTF PBX1 LYL1 MANSC1 AHSP EIF1AY RSAD2 CENPA CTNNAL1 TMT1B SH2D1B RHD GLRX5 FES PTTG1 GPR84 ISCA1 CEACAM1 DEFA4 TSPAN5 ASCC2 ABCA13 NTNG2 KLRG1 OLFM4 DACH1 PDZD4 LGALS2 MPO OR7D2 ZFP14 HEMGN TP53INP2 FPR1 SNCA CRISP3 EGF TCN1 CLIC2 NFE2 KIF18B CEBPE FKBP8 IL1B KLRF1 LRG1 PRKAR2B CDKL1 ANKRD9 UBALD2 SLC26A8 TNFRSF21 GFUS TMEM176A NUDT4 KIF21A H3C10 KLRC3 BIRC5 LCN2 WASF1 DLGAP5 H2BC5 SERPING1 FFAR2 CAMP ELOVL4 FHL2 S100P SESN3 H1-2 RIOK3 AKAP19 HEPACAM2 CXCL8 TRIB1 MS4A4A SLC6A8 ANK1 RAP1GAP OSBP2 BEST1 RBPMS2 LRP10 OASL H3C3 S100A12 SLC48A1 ALOX12 P2RY14 FAR2 DSC2 B3GALT2 CLEC4D KIF4A FCGR1A RHOBTB1 GMPR THBD MMRN1 RNASE2 MKI67 ALAS2 FGF13 MYBL1 BMPR1A RNF182 SLC4A1 CDCA5 BSG MCEMP1 ADGRG3 BNIP3L EPB42 SLC14A1 BLVRB CD1C JUN CEACAM6 DCAF12 ZNF600 SOX6 PTGDR SLC2A3 FRMD3 DNAJC6 ARG2 TBCEL CD177 MARCHF8 ALDH1A1 KLRD1 TGFBR3 H1-0 FGFBP2 IGF2BP2 CDA H2BC12L IL18RAP MARCHF2 PRSS23 SLC25A39 OR2W3 ELOVL7 CXCL3 SERPINB10 SPARC NR3C2 PLA2G7 CREB5 R3HDM4 RBM38 AKR1C3 KLF1 PLOD2 MSRB1 TNS1 S100A9 CLEC1B LRRC36 SYTL2 TLCD4 ANKRD22 ITGA2B BCL2A1 G0S2 FAXDC2 FURIN FHDC1 SLC1A3 DMTN SIAH2 STEAP4 SMIM1 CACNA2D3 CR1 FCER1A LAMP3 FECH MIMS2 KRT1 EPB41 MGAM RAD23A CEP55 FOXO3 CLEC4C TMEM45A IFI27 CA1 FKBP1B F13A1
Column: 10067_2025_7574_MOESM7_ESM.xlsx-SJIA-Name; 10067_2025_7574_MOESM9_ESM.xlsx-Sheet1-array_DEGs_of_SJIA

Genes (362): RRM2 SPARC SEC14L1 SLC6A8 ISCA1 TRIB1 RBPMS2 LTBP1 GPR146 FOS G0S2 LYL1 GRN LRG1 MGAM TTC7B RETN NPRL3 DLGAP5 GK3 BPI HMMR RAD23A WBP2 H2BC10 PGLYRP1 S100P PINK1 NUSAP1 H1-0 CLIC2 AKAP19 TENT5C MND1 BST1 MBNL3 MMP1 DYNLT5 OLR1 RIOK3 RNASE2 BLVRB SULT1B1 FCGR3B CHI3L1 RAB13 TOP2A FHL2 HEPACAM2 TNS1 JUN SOX6 HK3 SLC26A8 ARL4A TREML1 H2BC12L THBD PTTG1 PCLAF ADGRE1 PYGL PLOD2 SLC22A4 RNF182 SLC1A3 RAP1GAP CEACAM1 BEST1 CEACAM8 SERPINB2 FOXO4 KCNJ15 KLF1 FES FAXDC2 SMIM1 SRXN1 MBOAT2 ACP3 BNIP3L ASGR2 CDA VWCE FRMD3 CD177 PDZK1IP1 IFI27 FCGR1A ELANE IGF2BP2 DYSF MSRB1 FBXO6 SUCNR1 H2BC21 EGR1 MARCHF8 INHBA ACSL1 MARCHF2 APOBEC3B PROS1 SLPI EIF1AY TRIM10 SELENBP1 CMTM2 MCEMP1 CXCL3 RSAD2 GK FOSB CENPA BAG1 DSC2 NUDT4 CEP55 HEMGN ARG2 TIMP1 CLEC4D H2BC8 ABCC4 H2BC7 PLEK2 TMEM158 TMEM45A SMIM5 RBM38 CXCR1 ADGRG3 ABCG2 MXD1 STRADB MMRN1 SLC2A1 B4GALT5 RNF10 TMCC2 BCL2A1 SELP EPB41 CYSTM1 MKI67 SLC4A1 IL1B SLC7A5 ANKRD22 R3HDM4 CMTM5 CR1 NRN1 MMP8 CTNNAL1 TBCEL CEACAM6 SLC25A37 ANK1 MKRN1 FECH DEPDC1B BBOF1 PEAR1 TMEM176A LTF CDCA5 CEBPE SNCA NRGN SERPING1 CENPW GUCY1B1 F13A1 ADM TCN1 ANXA3 H2AC18 RHOBTB1 ACKR1 BCL6 EPB42 SMIM24 CREB5 FAR2 TNFRSF10C OR7D2 PLS3 ABCA13 TMEM52B XK ALOX12 CXCL1 TP53INP2 UBXN6 CDKL1 LILRB3 GMPR MXI1 IL1R2 CTSG OASL WASF1 SIAH2 RNF24 RNASE3 H3C10 MPO ODAD4 ANKRD9 CLEC1B MANSC1 H2BC9 HBQ1 DMTN GYPC LGALSL PLBD1 MYL9 ATP6V0C GYPB YBX3 CR1L EGF DCAF12 FFAR2 UBB FAM20A C1QA BSG ERFE KIF11 PPP1R15A UBALD2 MS4A4A DTL FNBP1L UHRF1 YOD1 NTNG2 HP MYL4 HSD3B7 MAP2K3 SOD2 CTSD TUBB2A RHD CREG1 SLC14A1 GUK1 RHCE FOLR3 FPR2 GLUL GFUS BEX3 JAZF1 H2BC12 FKBP1B CYP4F3 NME4 FOXO3 SESN3 ITLN1 BPGM CETP S100A9 H2AC8 SLC48A1 PLSCR4 AQP9 PROM1 ARG1 SERPINB10 SIGLEC5 KIF4A H1-2 CDKN3 HAGH TMEM176B PROK2 CAMP S100A12 TSPAN5 DNAJC6 GADD45A LCN2 FHDC1 HBB NINJ2 DEFA4 BIRC5 HMBS E2F2 SOCS3 LRP10 H3C3 MIMS2 H2BC6 CXCL8 H2AC14 NCF4 HBD CLU MMP9 FKBP8 FLACC1 PRKAR2B TSPO LHFPL6 DACH1 GYPA TMOD1 NFE2 OR2W3 ABLIM3 LAMP3 TLCD4 TDRD9 OSBP2 HLX HBM ASCC2 MPP1 H2BC5 KIF18B C1QB ELOVL7 IFITM3 TRIM58 FGF13 ADIPOR1 ASPM FPR1 GLRX5 PBX1 PF4V1 E2F1 ITGA2B GPR84 TMT1B CRISP3 SLC25A39 OLFM4 SLC2A3 STEAP4 RUNDC3A AHSP TAL1 ALAS2 FURIN SCO2 NFIL3 KRT1 GLT1D1 CA1 PAGE2B BCL2L1 NAMPT ORM1 TNFAIP6
Column: 10067_2025_7574_MOESM8_ESM.xlsx-Sheet1-Up_regulated_DEGs_of_sJRA

Genes (54): KLRC3 IL18RAP TBX21 KLRD1 FCER1A ADAMTS5 OLIG1 TAFA1 ZNF850 CUX2 ABCB1 LRRC36 MYBL1 CD160 LILRA4 ZNF600 KLRG1 PLA2G7 KLRK1 NR3C2 B3GALT2 KIF21A GZMK KLRB1 KLRC4 RTN1 TNFRSF21 ZMAT4 KLRF1 PYHIN1 CD1C AKR1C3 PRSS23 ELOVL4 LGALS2 FREM3 ALDH1A1 PDZD4 CLEC4C P2RY14 CACNA2D3 LDB2 FGF9 TGFBR3 PTGDR FGFBP2 SERPINF1 NAP1L2 CLHC1 BMPR1A ZFP14 SYTL2 SH2D1B KCNH8
Column: 10067_2025_7574_MOESM8_ESM.xlsx-Sheet1-Down_regulated_DEGs_of_sJRA

Genes (1864): IDH1 HSDL2 CDK2AP1 IL18RAP ARHGEF12 FBN2 INHBB LONRF1 NTSR1 MAP3K2 LCN2 SLC71A2 SERPINB8 EHD3 ANO10 PIWIL4 EHBP1L1 MTHFD2 PIK3CB ACP3 TLR8 MTARC1 PNPLA6 SMARCD3 NFIL3 GALK1 FNDC3A SPOPL DSC2 PYGM WDFY3 IL17RA KCNE3 C5AR2 PDGFC FGF13 HELT ABCC4 SDCBP PPP1R15A MAST4 CATSPER1 MMP9 DEPP1 EFCAB12 CYB5R1 EMB NFAM1 PILRA FAR1 DEFB130A MCM10 TLR6 MTURN MSL1 MOB1A MCHR2 ABLIM3 ST14 PDE6H GSN MANSC1 PSTPIP2 TMEM170B GALNT2 IRF2BPL KIF1B TAGLN2 SOFU1 CFAP74 SNX10 FSTL3 MELK E2F7 IL18R1 MAPK3 DDI1 TGFA TMEM54 PTEN TAS2R3 SYCP2 TMEM45B RAB11FIP1 OSBPL2 CASC3 EHD1 PGAM4 NPEPPS FGGY CDT1 HMGB2 IL36R PFKFB4 BAZ1A HAPSTR1 ATG3 SUCNR1 TMEM88 TBC1D24 GDPD3 LPAR2 ARHGEF40 NUDT16 DEFA4 ANP32E ARMH4 SACK1C GAGE12H FKBP1A CXCR2 CLIP1 PNPLA1 HIF1A H2BC8 RNF130 FGD4 FHL1 METRNL PEAK3 TSPO LGALS1 DHX34 SELENOT H2AJ H2AC20 IFNGR1 MERTK HSPA2 PTPRJ TMEM217 HCAR2 CAPN3 ARPC1B CEP162 MICAL1 H2AC11 RNF19B RNF168 MGST1 NARF GPR42 RAB24 FAM199X SENP3 CTSK CYTH4 ZFAND3 UBR4 MAFG TMEM158 CCR1 RSRP1 HAL IRF1 CEACAM3 FERMT3 CLEC5A SELP STUM FBXL20 DNAJC3 CD58 TAP1 VWC2 STOM ST6GALNAC2 CLEC1B PLA2G4C CLEC18C OLFM4 SIGLEC7 CTDSPL MOSPD2 PLPP4 CMTM5 PEAR1 CPQ PARP9 PDSS1 EGF BATF2 GAS7 SAMD7 FGR ITGA10 DDX60L SHKBP1 SUSD6 PADI2 GPR141 VPS37B SLC11A1 HCK PKD2L1 STX10 CLEC1A BCL3 BMP5 CCDC88B CEACAM4 FBXO6 ANKRD13A CLEC4D KIAA2013 IL1RAP NT5M ZDHHC19 DIP2B SH2B2 GRAMD1A TMEM121B CHPT1 SNX27 SLC25A44 TMEM185B CRABP2 LGALSL SHOC2 MSL3 GRN SAMD14 ETV6 PTPN12 RNF144B DPH3 IRAK3 CPEB4 BRSK1 TPD52L2 WIPI1 OSBPL8 FAM53C TMEM167A NDST1 PFKFB3 SLC25A20 IL1B ASPRV1 CSF2RB LTA4H ENTPD1 ABCC3 PDLIM7 GJC1 RNASE1 TMEM165 SLK SCARF1 SPTSSA OASL ABCA1 METTL22 WWC3 SAT1 EDEM2 ADCY3 KCNMA1 MPST DLGAP5 FNDC3B TMEM144 FOS ROPN1L S100A11 TRAFD1 GADD45G PPT1 ANXA1 PPP4R1 ST3GAL6 MYLK CASP5 TCN1 ZFP36 WNT8A VWA5A MAPRE3 ADM VASP BCAT1 FLOT1 SLC35F5 DSE H2AC21 FNBP1L ZSCAN30 FAM209B METTL9 MIDN SLPI GPR160 DOCK5 FUT7 UPB1 BIRC5 SLC22A4 HPD FPR2 SMOX PIK3AP1 LTB4R ABHD16A NRDC FOLR3 FRAT1 IGSF6 PECAM1 NTMT2 ANKRD9 ZDHHC12 ELMOD2 TNFRSF1B MEFV H3-4 LGALS8 RAP2C ANKRD35 GBGT1 TUBA1A C4BPA WASHC4 PLOD1 ATP6V1C1 CDK5RAP2 IFIT2 CEMIP2 SCGB1C1 LRRFIP1 TET2 NETO2 CYRIB CLTC TREML1 SLC30A1 CD59 H1-2 CTSD PGM2 STK32B LYN GGT1 FKBP5 THBD RALGAPA2 ANK1 RAP1GAP SNX13 ADAMTS17 S100P PLOD2 NPL N4BP1 TRIP13 IGFBP2 SIGLEC9 SEC61A2 VSIG10 ANKRD55 HHATL CSF3R TBC1D14 ETV7 HOXA9 ITGB5 TIPE3 RNASE2 IFNGR2 LMTK1 WSB2 LSMEM1 SVIL TXNRD1 CARD19 DCUN1D3 C3orf62 MFSD1 TAL1 ISL2 SPACDR RSPH9 LPGAT1 ZNF772 GPER1 ACER3 UBE2R2 H3C13 ARMC12 BUB1 TRIM25 MMD ADAM8 LRRK2 RAB7A PHF21A SPOCK1 ADGRE5 QTGAL PCNX1 XRCC2 P2RY13 AZU1 STIMATE ADAP1 KLHL2 CD63 ACOT8 TUBB1 TLN1 ROGDI ATOSB RAB3D YWHAH APAF1 GP9 BMX MVP CENPA ANXA3 NTN3 TNFRSF1A UBE2J1 TCN2 WDR26 NECAB1 DUSP1 PROK2 ZYX VLDLR DOK4 IDS MPP1 SLC40A1 PUS10 ALOX12 PGM1 MCL1 IDI1 GAPDH GMIP CA1 H3-5 SAMD8 LRPAP1 NFKBIA HAUS4 PXK TSPAN2 KCNE5 NCKAP1 PGLYRP2 SMIM3 LILRA6 STAB1 SGTB RAB1A FBXW10 PLPP2 CYP1B1 MTMR3 TNNI2 GCLM IGF2BP3 ARL11 LRG1 TMEM33 MSRA ERO1A QTMAN PPBP SKA1 TOM1 TSPAN9 RBMS1 MAN1A1 GPSM2 ARG1 APMAP ANKRD34B EPAS1 ZNF394 DMXL2 INTU ARRB2 SPTLC2 NPR1 PAK1 PINK1 GRTP1 CKAP4 KCTD21 M1AP C1QA TDP2 DUSP19 FHIP1B IL27 PAPSS1 FOSL2 ADAM9 PTCRA PRKCD KLHL8 AGTRAP BST1 ADGRE1 CASQ2 UBALD2 CHST15 SLC9A5 GYG1 LRRFIP2 CMTM2 CDKN3 CLEC4A DRAM1 GADD45A PREX1 OLR1 GLIPR2 WLS NDUFAF3 ZEB2 SECTM1 ARHGEF11 NOP10 FAM209A INSL3 SLC16A4 B4GALT5 GNG8 JAG1 PGK1 PKHD1L1 HS1BP3 PTPRE FHIP2A SAP30L CNGA4 MCTP2 HCN4 AGTPBP1 ICAM5 SAMSN1 FKTN RHD FBXO30 ZC3H3 STK40 SPPL2A RPL36A HMMR ARG2 ALPK1 GM2A XK VCX3A ALAS1 ARMC2 EMILIN2 H4C2 EPSTI1 SGMS2 IER3 USP49 RCVRN ALCAM MTHFS CARD6 CD44 PTH2R ATP9A CTNNA1 LY96 PELI2 IMPDH1 HGF TRIM6 PSG9 ALOX5AP PHLPP1 F2RL1 KCTD17 SV2A HYKK ZMYND15 SOAT1 JAK2 ETS2 SLC31A2 TUBA8 RGL2 CA12 UBE2C TCIRG1 TMEM11 LAMTOR5 TMEFF1 TACSTD2 RPL10L SLC24A4 PADI4 SLC9A8 REM2 MMRN1 TBC1D8 NRBF2 SDHC H2AC4 SLITRK4 HTATIP2 ESAM CCL23 CTSL PICALM FGD2 CA4 LYRM1 TFEB H2AC13 EVA1B TBC1D2 FAM20A OS9 ATG16L2 OSTF1 ORM2 GLA SOD2 DICER1 NLRP12 CD93 MCMBP ZDHHC20 COP1 VAMP5 AKIRIN2 OSTM1 ACTN1 DYNAP DDAH2 GRINA FCHO2 TRIP6 NUMBL P2RY14 HSPA1B CHSY1 EMC2 H4C8 RHBDF2 SHISA5 ADAM10 TNFAIP2 FAS SLC25A34 INSRR NAMPT NUP214 ASGR2 H2AC7 TNFSF10 TMEM127 GPC1 FRAT2 OPRL1 TSSK4 CD300LF FAM193B HJURP LMO2 GABARAPL2 NLRX1 ACSL4 CARD16 SLCO4C1 CFAP126 HSPA1A LIPN UBA1 CCNB2 F12 IFI16 ACVR1B NFE2L2 SRXN1 ERLIN1 CD300A PROS1 RABGEF1 PLBD1 ACSL1 SAPCD2 H2BC18 KATNIP DAPK2 RNF141 BCL2A1 ANPEP TP53I11 RBM47 GMFG MCEMP1 H4C5 STK38L PFKFB2 ARRDC4 TSLIG1 CASP1 SLC22A15 IQGAP2 NAB1 NDUFB3 TM6SF1 INSL5 POR SLC49A3 LDLR PDZD8 OR2T1 PIMREG IFI35 PI3 LRFN1 CSAD CRK TCF7L2 MAP3K11 PLIN3 SPI1 BROX CEP43 SH3GLB1 SBNO1 TLR4 ABHD4 CREG1 OSM SLC16A5 ATF6 SFXN5 LDHA SP100 PGM5 DCP2 GPR108 PKM USP6 BIK KHDC1L MSRB2 GSTO1 TRIB1 MARCHF5 MX2 TNNT3 GNG5 SRGN STARD10 ATXN1 CAPZA1 PPM1N SGPP2 CSTA NIBAN1 CHIC2 NGEF GBP1 VMO1 NIN QPCT CYBC1 MPO HPSE HSD3B7 DCAF4L1 MAPK1 CMBL ATAD3C MARCO CSRNP1 PRMT2IP SPACA6 CEBPA CANT1 RAB5A P2RX1 B3GNT8 SEMA3E ATP6V1B2 RTP1 SLC2A3 RMI1 WDFY2 H4C4 SNX20 CEBPE MAEA PLEK ATP6V0B USP43 LST1 RGS19 ORAI2 NME8 SLC6A6 SYN2 PACSIN2 IPMK CNTNAP3 OR8B12 DTL CDC123 KIAA0232 TRIM22 TRPM2 UCHL1 PDK3 WSB1 SERPINA1 NRN1 MYL9 ABAT MAGEA8 IL13RA1 HP COLGALT1 GALNT4 IFITM2 FAR2 NTNG2 KL PELO SMPDL3A HBE1 TOR4A XPO6 HES6 SERINC2 EXT1 SLC1A3 NATD1 CCDC17 SLC26A8 IGF1R TLR2 UBXN2B PDE1B CHMP2A CXCL1 VDR TMC4 ZSWIM8 SSH2 SPOCD1 YIPF1 INPP5A HSD17B13 PLD2 DNAJC13 MPL GPR27 ANTXR2 CDK14 NDUFAF1 ZFP36L1 TMEM106A SLC23A3 NECTIN2 ACTA2 DNAI7 TMEM91 DYSF GBE1 TMCC3 SLC66A1 YIPF4 OSR2 BOK KAT6A FADS1 ART1 FKBP9 LONRF3 FES RETN MED12 H2BC11 RNF146 ST6GALNAC3 C5AR1 TYROBP CEACAM6 ADCY2 ELMO2 ACSS2 VAMP3 CBS RPSA2 PLEKHO2 AQP12A FBXL5 CDC42EP3 ARAP3 RBM24 FHOD1 IL11 NCF1 ADRA1A SLC45A4 KREMEN1 RAB36 ANKRD22 USP15 KCNJ15 FAM8A1 ZWINT MAK KIFC1 TFE3 CLEC12A GPR63 TK1 LAT2 TXN SLC43A2 CCNJL PLPPR2 DNM2 CTSA OLAH ACTR3 TUT7 CAPNS2 NFIB HRH2 GDA PRSS50 MICU1 SERPING1 CARS2 PDYN DBN1 CYSTM1 FFAR2 VNN1 STXBP3 KIAA0513 NBN CXCL16 DAO DAAM2 TREM1 TBC1D3F SLC22A16 CYB5R4 ABHD5 CNIH4 GRB10 MPP7 H4C15 F2RL3 BCORL1 SEL1L IRF7 PROP1 FLOT2 TRIQK LOC400499 OR4S1 HAMP MINDY1 GP6 MAP3K5 CDS2 AFF1 PCYT1B H2AC17 MSRB1 ADGRE2 CCPG1 HIPK3 CD164L2 CLDN9 CLDN11 F13A1 SFT2D1 TNFRSF10C FAM110B ADCY4 ZNF185 PYCARD USP32 TMT1B TNFRSF12A TBXAS1 RRAGD SAMD9 MTPN APOBR JUNB BATF CDKN2D OR8H1 ELL2 CDC45 PRRG4 HELZ2 DACH1 SLC16A3 CORO1C PRAM1 SORT1 CHEK1 KCND1 ITGA2B TRPM6 ABHD2 BASP1 DUSP3 PLP2 CD82 TICAM2 MAN2A2 MYO3B VEGFC PPP1R3D PMP22 MBOAT2 MTMR10 RELT CETP ARHGAP9 NT5C3A SULT1B1 RRM2 GNS TMUB2 CTBS ASAP3 SPARC BIN2 HOMER3 PYGL ACOT9 PSTPIP1 CTTN AOAH NMI RASGRP4 OSBPL11 SNAPC1 RHOU PRCP NQO2 CD151 RHCE MUC1 VWF GBA1 PPM1M ADAR ACOX2 THOC5 TOR1AIP2 BTBD10 KCNJ2 TMEM40 H3C14 SQOR ZNF341 MYO10 OSGIN1 ACAA1 ITGAX SLC2A14 CLEC4E ANKRD33 DNAAF11 SCPEP1 CPT1B H2BC6 CAMK2B HIP1 PROK1 IPO11 ALB ABCC2 C19orf38 H2AC18 MYOF DPYD SIGLEC5 KBTBD7 NOCT AIF1 CD177 IDNK NLRC4 ZDHHC3 RANBP9 COL17A1 PRDX6 KDM1B TNFAIP6 TNFSF13B AGO4 KMT5A SRPK1 SLC12A9 SLC49A4 DHRS13 LITAF SDF2 CAPZA2 GNA13 KDM3B ADAM19 PHTF1 FCGR2A ECE1 LAPTM4B SLC16A6 RPA4 TPST1 EIF4E3 SYK PGAP6 RXRA UBAP1 ITPRIP HOMER2 SIRPB1 SYTL4 BAZ2B CAP1 PLAU BLOC1S1 SPDYC DDIAS TBKBP1 PPP1R10 RFX2 H2BC5 FPR1 C1GALT1C1 BRWD3 LILRA5 CT47A7 SEMA4A SUOX CCDC24 USB1 LOXL3 ANKS1A IL1RN ERGIC1 MYO15A MSRB3 NCSTN JPT1 FREM2 ITIH4 GBP6 LAMP2 STEAP4 THBS1 PLXNC1 MYADM OPLAH ZNFX1 SERINC1 CD14 S100A6 DUSP18 EBLN2 CCDC71L RELB CBX8 IL36G VNN2 PPP2R3C FHDC1 MAPK13 FOXN2 GPR101 CTSZ GKAP1 CDC25A PPL UNC13D BEX1 TEKTIP1 STAT3 LYPD6 FYB1 OR4D2 ARHGEF37 DYNC1LI1 DEFA1B MTX1 PAM PEX11G SLC25A37 CDA C1QC OR4K15 SPATA31E1 EXOSC4 CASP9 KIAA0040 BRI3 KRT23 IL10RB HYAL2 ZNF785 CKLF CFAP45 IFI27 IL6R LRMDA GNAI3 PGRMC1 KLF7 DIAPH2 CSGALNACT2 CD36 GASK1B CRISPLD2 GAB1 IFNAR1 ESPL1 FAM151B MROH6 NXNL1 ZNF281 KCNE1 CAPG IQGAP1 GFI1B H2BC7 GALNT14 GPSM3 B9D2 KLHL21 PRG2 CAPN15 RTN2 TALDO1 CSNK1D STAT5B ZFYVE16 CHST13 TUFT1 ZBTB47 CLIC1 LINGO3 MYO1F FFAR3 PGD CAB39 RIPOR3 MNDA SIRT6 HSPBAP1 RIPK3 IL4R TK2 MCU PGLYRP1 CYYR1 MEF2A SLC51A LPCAT3 TLR1 JDP2 DENND5A LY6G6C STX3 YOD1 FTH1 PTAFR MAGT1 ASPM DGAT2 DEFA3 RGS2 ZNF682 RP2 SLC9A1 IFITM1 EXOC6 CXCR1 CD300LD SNAP23 H2BC12 ZNF467 CLEC18B CAV2 GK GPR84 TLE4 KITLG FBXL13 PPP1R3B ASAP1 GNG10 ZNF438 SLC8A1 TMEM260 JAM3 SLC6A12 LRRC18 ZNF787 ATP11B LSMEM2 ITGBL1 RTN4 AP5B1 PIK3R6 GLRX TMCC2 MAGEA9B SBNO2 ADORA2B CDCA2 CR1L CCRL2 CPD TIMP1 PLXDC2 POC1A MGAM PANX2 BAMBI ZNF319 VMP1 ST3GAL4 HDAC4 PPARG GNG11 KDM6B DHRS9 ITGB3 CREB5 CSGALNACT1 SLC15A4 USP3 H2AC6 TSHZ3 CAPN11 TAPBP CST7 SPTB TFPI VSTM1 DYNLT1 AVIL RNF149 NOTCH1 IRS2 LTBR HSPB6 PISD ILK UBE2D1 LATS2 ARHGAP27 ARHGAP26 GPR137B RAB5IF PPP1R12A RNASE3 RGS14 PLAUR EVI2B VPS9D1 AIM2 PCSK6 MLKL CDH6 TUBA4A PRTN3 RILPL2 PLCG2 CYB5R3 TDRD7 PHC2 ORM1 SPCS3 G0S2 KCNK5 AOC1 TLE3 LRRC25 THEMIS2 HCAR3 CAMP HPGD UPP1 CFLAR LRRN1 FCGR3A MYBPC3 CCNG1 C14orf119 ASPH CYRIA NACC2 PLAC8 NCF4 EFHD2 H2BC4 SAMD9L PGF LACTB CHPF2 PGS1 ECHDC3 KIAA0319 STXBP2 C2CD4B ITPRID2 LYG1 SLC19A1 GLT1D1 CHMP5 GALNS SLA RNF24 GPAT3 SIGLEC16 CFAP119 MEGF9 TYMP APBB1IP UBASH3B NT5C2 CLU ATP8B4 SLC9D1 MAB21L3 UIMC1 SIRPA IRAK4 ACVRL1 PTGR1 ARAP1 PIP4P2 UFD1 C2 TREML2 FLVCR2 AGPAT2 KIFC3 MBOAT1 NCF2 SNORC CR1 SCN4B CDCA5 SEC24D VAPA LANCL3 MARCHF2 NUMB HORMAD1 IGF2R TP53I3 PLA2G12A CEBPD OSCAR CEACAM1 CEP19 SH2D3C NCAPG FAM89A MAML3 SCO2 MITF CCNE2 EGR1 EGLN1 NLRP6 FCGR3B PAQR6 VCX3B VCAN GAS6 CHUK ATP6V0D1 MUSTN1 RASSF2 CDR2L ERI1 PDK1 LPCAT2 CCDC126 SERPINB2 RNASEL OMG CXCL14 THBS3 CEP55 MAP3K20 GP1BA SRD5A2 MBOAT7 BNIP2 RHOG CTIF RAB31 IL1R2 LIN7A RHOT1 TRIM21 TSC22D4 FAM13C KCNH3 AVL9 RAB32 STRN4 COQ8B TECPR2 AP3S2 CD300C TNFSF14 AIG1 SEPTIN4 PTTG1IP SSH3 STOX2 RIGI G6PD KLF6 PPP2R5A ZNF639 NFKBIZ ECM1 EFEMP2 PTPRN AP3B2 TMPRSS11B MFN2 VSIR AQP9 HHEX TIMP2 TMEM120A FCER1G ZNF106 IRX3 STXBP5 F5 CYBB CDC20 SEC24A TMEM174 ALOX5 KSR1 BEST1 APOBEC3A COL18A1 LIMK2 COL9A3 DHCR24 ZNF746 TMEM234 GSTO2 NOD2 HK3 CLCN2 GCNA PECR KCNK9 LHFPL2 RBPMS2 LILRB3 CSF2RA SOCS3 MAFB H3C10 FGF11 H2AC8 IFI30 GRB2 KPTN SERPINB10 HMOX1 DNAAF1 SOS2 RIOK3 LYSMD3 SLC36A1 BCL6 RIN3 JAML CDK5R2 BCLAF3 GNB2 FURIN RHBDL2 GADD45B BICDL2 MARCKS CMTM4 ABCG5 TSC22D1 ANKRD50 IHH CISH ANP32A FAH TDRD9 TBXA2R ELOVL7 PF4V1 SSH1 GAA PRTFDC1 FLII CGAS ADAM17 BPI DHTKD1 UBR2 KIF3C SLC68A1 TENT2 SPNS2 TMEM176B C12orf76 CCDC198 RCBTB2 MTF1 RIT1 OXER1 H2BC17 MAP3K8 SIPA1L2 RALB ITGAM DNTTIP1 GUCY1A1 MIIP SLCO3A1 PIM3 HEMK1 ARID3A DNAJC5 CTNNAL1 MBD6 SH3BP5L PXN DHRS7 LTF DLG4 CAMKK2 SIL1 SEPHS2 SKAP2 C14orf180 TBC1D3B ADGRG3 NINJ1 ATP2C2 ADIPOQ TMEM71 STXBP6 SLC5A8 ARHGAP18 ABTB1 MT1G CORO6 GAS2L1 KRTAP19-6 SIAH2 H2BC21 TNF CEL ARPC5 UGCG C3AR1 DHRS12 NOL3 LTBP2 NR1I2 C9orf72 NADK DAB2 PHKA2 HK2 SLC6A13 RILPL1 H4C11 TGFBR1 TIFA PLA2R1 PANK2 DENND3 FBXL2 COL7A1 CELF2 STK3 CBL CTRC PTGS1 SIRPD TIPARP ANKRD13D IMPA2 FMNL1 B4GALNT4 SIGLEC14 BMP6 H2AC19 OAZ3 TPST2 FCGR2C ACRBP GTPBP2 REPS2 E2F3 CEACAM8 RAI2 RGL4 SELL IRF2 APH1B MGLL ITFG1 TNNT1 S100A12 IQSEC1 FCAR ANO1 RNF135 LILRB2 ECT2 RNF7 FRMD3 H3C4 HNRNPH2 MSX1 NFE2 VPS8 ALPL TMEM140 IFITM3 PTK2B WAS FEM1C NRGN CACNA1E PLSCR1 UBTD1 MYD88 SLC37A3 H4C14 JAK3 ICAM1 DOK3 GBP2 MTMR6 GALNT3 TNIP1 NSUN7 CFTR CYB5R2 CHIT1 SERPINB1 SIGLEC10 RHOBTB1 IL1R1 APOL1 MXD1 H3C7 ARLN RAB20 ENTPD7 KIF15 ATG7 GNA15 IL22RA1 MAPK14 USP10 CALD1 ITGA2 CTSG SNX3 EIF2AK2 C7orf25 FCGR1A LILRB4 DOCK6 SLC12A6 MXD3 C1QB C1RL TKT CEP89 RAB33B LY6G6F STX11 ZDHHC18 SH3BGRL2 OPRK1 RRP12 PABPC1L2B DEFA1 CD55 TACC3 INSC AURKB MS4A4A EIF1AY LILRA2 IGFBP7 TMEM169 CMTM6 PLB1 CD53 VIM NABP1 TLR5 UTS2 PCOLCE2 SORL1 AQP10 ABCD1 GNAQ HLX CAVIN2 SLC24A3 ITSN1 NAIP DLC1 CIDEB LCP1 IRAG1 C2orf80 ZNF429 GCA ZC3H12A GPCPD1 GRAMD1B SLC26A6 PTTG2 AMPH NHSL3 NLRP3 TFF3 CEBPB PLD1 GUCY1B1 ELANE TSEN34 TGFB1I1 TMX1 PJA2 TOP2A TMEM164 LMNB1 LRP10
Column: 10067_2025_7574_MOESM8_ESM.xlsx-Sheet1-Up_regulated_DEGs_of_KD

Genes (1551): TMEM268 GIMAP1 LRIG1 ACKR3 IL23A WARS2 CYP20A1 ANAPC1 COX10 CA6 SLC25A15 RASA3 CXCR5 ACTR1B FAAH TIAM1 TOMM20 STX18 UBA2 EI24 GTF2H3 SNAPC5 AHI1 RPL37 SLC41A1 NMT2 MROH8 BNIP1 TUBB4A LRRC14 SRSF8 ZNF296 IFNLR1 AGK DMAC1 ADTRP CAMSAP2 ZNF343 MRPL38 URI1 BUD23 RPL15 CHI3L2 CAND2 SLC35F3 PDE6B ENOPH1 ANAPC10 PYHIN1 POP5 MMACHC PLA2G7 KCNA3 CXCL8 ATF7IP2 CD3D SERPINF2 BCL9L SNPH ACOT2 ZNF831 CCDC86 AARS2 RPL13A LYPD3 HABP4 RFTN1 MRPL45 TRIM47 SLC35D4 MRPS33 PLEKHB1 P2RY10 TRIM32 PIGL CYP2S1 RORA ZNF135 TUT1 NAA80 SARS2 DVL1 TP53RK KLHDC4 GPR55 LSM4 GOT1 TUBGCP5 EVA1C LAGE3 TIPE1 BLK GLOD4 CDR2 KICS2 P2RY8 TMEM109 DRC2 ZNF234 PDE9A ABI3 TSEN15 TPP2 NR3C2 ZNF681 RHPN2 ETS1 HRK FBXO7 CCR4 KDR ALKBH2 MYEOV NCR3 RCL1 SNX25 ANKRD20A1 ZNF548 TAF6L MRS2 NKRF MAP4K1 MLYCD MAF TBC1D31 ARHGAP10 EXD2 DOLK GATA3 CEP68 CAMK2D FCRLA ZNHIT2 ELP3 RPS28 CCT4 EBNA1BP2 GAL3ST4 AXIN2 DPM2 CACNA2D2 AVPI1 NSUN4 ATP1B2 NOP16 CNTNAP2 B3GALT2 MYH10 HTT TMEM18 ZC4H2 DDX27 CELSR3 ELAC2 SMARCAD1 DDX24 THOC3 SERGEF KLHL3 ZNF10 PATZ1 STEEP1 AXL SRFBP1 CDIN1 HLA-DQA1 SEPTIN6 BIN1 RETREG1 GPR68 SPIN1 SARM1 USP11 CDC50B DNHD1 CYB5A THNSL1 ABTB3 MEF2D RAN UBE2D4 IL32 KLHL34 ZBTB40 SPRY2 CA11 ENPP5 C1orf115 ADAT2 ABCA5 TRAF2 PUSL1 CRYZ RTKN2 CHI3L1 ALG1 MRPL9 FUOM MGMT CLIC3 MRPS26 IL18BP CCNB1IP1 FHIT FOSB ZNF543 KMT2A SCLY ZBTB20 EFHD1 ZNF566 ZBTB42 CACNA2D3 ZNF239 EXOSC7 SLC25A26 THUMPD3 TCTN1 WDR54 NUDT13 GFI1 NOP14 CD320 ZNHIT6 SH2D1B PTRH1 MBLAC2 TESC DTX3 TEX10 ALKBH4 TENT4A MATK CDRT4 ZNF22 SFMBT2 NOPCHAP1 TMEM128 CYCS SLC20A2 MAL PDIK1L NAA40 SASH1 RPL10A CD5 KIFAP3 DPH5 ATRIP NIT2 AK5 SKIC8 ZBTB25 SELENOI USP14 ABCE1 TMEM9 NFIA FBXL16 MOXD1 PRMT7 SMIM8 ZCCHC14 LARS2 PARP15 TASP1 LDLRAD4 SLC25A36 SDHAF1 RSAD1 TMEM107 HEMGN TSHZ1 MEX3C ACBD6 TGFBR3 DBNDD1 AIRIM ACVR2A SLC41A3 FBXO31 BAIAP2L2 FAM171A1 HDC DPPA4 CEP85L GPR82 FAM3C RPL32 GNLY UBASH3A COLQ LYRM7 NR1D2 RAB15 GSTM2 PNO1 MYC CD74 ZNF248 MIX23 TAF9 KIAA1328 IFRD2 TMIGD2 LAX1 ZNF649 IL2RB ZNF77 POLR1C ZDHHC14 POLR2M GTSF1L PPRC1 MACO1 AK1 RCAN3 MFNG ZFP90 UTP4 SPOCK2 PDZD4 MAML2 RPS3 CHST14 ISOC2 HVCN1 LAMP5 AP3M2 DGCR6L DPP7 MCPH1 KLC3 ABCB1 CCSER2 PIK3IP1 FASN TSEN54 C1QBP TMEM8B FN3KRP LYRM9 TSHZ2 PCSK1N SLC27A5 COA7 CCDC25 DCANP1 KRT73 RAD17 PLLP ARMCX5 RPL5 OSBPL10 GPR183 MVK ELOVL4 PNOC RPS6 DPH6 DDI2 PRKCQ ZNF823 GPAM EBF1 PPAN-P2RY11 SLC2A4RG LRFN3 NOMO3 CRIP2 MIMS1 ELP6 ZNF439 SUN1 ARFRP1 ZNF606 ENG MTUS1 ZNF573 SLC7A3 TMEM42 DDX10 MTA3 SNRPD3 DDX18 P2RY11 TSPAN5 KLRD1 FAHD2B APEX1 URGCP ZFP36L2 SH2D1A ESYT2 TIGIT EEF1B2 POMZP3 LDLRAP1 ITPR3 DHRS4L2 SOX8 RFX7 METTL16 IMMP2L LCK TARBP1 MCUB EIF3CL NDC1 MYBPH RPP25 ZNF395 CCDC88C HLA-DRA CARMIL2 LRRC26 SELENOM OCIAD2 SMDT1 PCYT2 FCRL3 ZC3H12D PLVAP TMEM44 CDKAL1 PAXX RRP1B PLEKHA1 TIGD2 LANCL2 ACKR2 TSPOAP1 PHB1 ZNF875 ZMYND19 METAP1 EPHX2 CD200R1 CLMB NOB1 CYP2J2 ZIK1 ATP8B2 NEIL2 SUSD4 LPIN1 GZMM NSMCE4A REEP6 KCNG1 KRT72 UMPS ANKRD36 SLC25A43 VIPR1 RTL6 WFS1 ST6GALNAC6 TDRD3 ADRA2C LZTS2 HLA-DPB1 C1orf159 FSD1L ZNF529 NMUR1 RANGRF ZNF502 TRAPPC2B CNN3 CEP290 PPP2R2B IFT74 CD1C PWWP3A AGPAT5 KIR3DL3 ZBTB5 LEF1 ADGRG5 FAAH2 LDHB PGAP3 LPXN SLC5A2 ZNF571 SPON2 KIR2DL1 HACL1 CCND1 ARHGEF9 IRS1 BACH2 PSKH1 ZNF532 ZNF23 MED24 EFNA1 FOXJ1 FCER2 UROS CAMKMT NOP53 LZTFL1 ALKBH3 PAAF1 RAB11FIP5 GPRASP3 GPX7 OXCT1 PRR22 FAM50B NHP2 BEX5 ITM2C CEP128 FOXH1 ZC2HC1A CFAP97 ZNF101 GZMH EXOSC6 MARCKSL1 HPCAL4 CACNB3 HEXA TRIM65 ANXA8L1 HOXB2 MAP3K9 ABCA3 SHQ1 ABLIM2 TOP6BL ZHX3 TMEM161A EVL UPF3A CCDC66 FAM162A CD96 ZNF236 S1PR5 PTCD2 PLSCR3 POTEG DUS3L FCGBP LY9 NELL2 SOX12 SMYD4 FASLG GZMB CD3E THAP8 SEPTIN9 CAPN5 AMOT DGKE MARCHF9 TRAPPC6A TMEM204 PRR32 LLGL2 OCM2 FLYWCH2 DBP IFFO2 UPRT POLR1E SIT1 LEPROTL1 DNAJC24 PBX4 CDC25B SELENOH ZFP14 FARS2 ZNF574 PEBP1 CACNA1I HS3ST1 NUBP2 TCEAL4 FGF9 SLC25A23 MS4A2 KLRC2 SMAD7 KDM8 CD160 TWNK PPP1R3F FBXL17 PITHD1 MYBL1 ACTL6B APRT AUTS2 YLPM1 SLC25A17 SORBS3 BCKDHB SLC39A10 DNAJC2 ROPN1B LIN9 IGFBP4 DEPTOR GNA11 BPHL THG1L KLRF1 ZNF837 HLA-DOA RRAS2 EIF3L CD8B PFN2 CHMP7 METTL2A HIBADH TOP1MT SKIC3 AGAP1 ZNF664 TMEM243 TSPAN3 SNX33 DSC1 OXNAD1 DMAC2L FUBP1 MAN1C1 NPAS2 SLC25A42 TRAT1 NARS2 HDHD5 NFE2L3 PLXNA3 ZNF680 RTN1 TIGD5 ING5 SH2D3A HSD17B8 PTER PCNX2 CDH9 FAABTP SPATA31H1 LIME1 TCEA3 C2orf15 MRTFB LSM8 TIPIN BEND5 GPX6 TPM2 TMCC1 ZNF285 SUMF2 NDUFAF4 DOCK10 NEURL2 GNPDA2 HSF5 CHAD THEM4 NPC1 RBM15B ITLN1 PHOSPHO2 RNF144A DNAJC9 RPLP0 MYLK4 NEMP2 RPL4 ZNF345 DNLZ SCML4 KCNA5 TDRKH PTPRCAP CWF19L2 RASD1 ERBB2 PPARGC1B POMGNT1 RASSF7 MAP7 DNAJC30 PID1 PAFAH2 MTHFSD UBAP2 HACL2 GPR180 ABHD14B DCHS1 ZFP37 GGT7 LAG3 TGFBI PLAAT4 BTF3 DDX20 PRXL2B SLAIN1 ITFG2 ZNF226 PTPRK VARS2 GLCCI1 CXCR3 SUV39H1 PPIH FBLN2 CCL8 C19orf44 ENDOV OVGP1 TATDN1 CD2 SETD6 TPCN1 FAM53A ASF1A MDC1 STMN3 PER3 RCBTB1 ZNF512B PNMA3 ZNF749 PEX14 BMS1 NKG7 PASK FCRL6 SBK1 KLRB1 C8orf33 USP13 MED21 TMEM177 SMC6 ALDOB POP1 ENOSF1 TNIK RUNX3 NXT1 PORCN CASK UST ADCK2 TIMM8A FCMR XPO4 HBZ KIR3DL2 TMEM223 CLIP3 EPHB6 TSPYL5 CTSW C12orf43 DPY19L4 CIITA ZFP62 CD247 CELA1 DLL1 HDDC2 MCF2L ZNF490 NOC3L SPATC1L CASD1 VSIG1 SNRNP200 JAKMIP2 KRT3 ZSCAN5A FTO ASB13 WNT7A HAS3 DTD2 ZNF211 NUFIP1 SHISAL2A ID3 SNTA1 CBR3 FGFBP2 MRPL50 EP400 CAMK2N1 WDR86 CUZD1 RGPD1 ZNF827 CLNS1A ZNF235 PPIA HLA-DPA1 GCSH ABHD15 DNAJC19 TRIM51 MTBP ZC3H6 MRPS9 TCTN3 EPHA1 MAGEF1 GPRIN3 KLHL20 FYN WWP1 TTC16 GADD45GIP1 SSPN NAP1L5 ZNF30 THEMIS CCDC57 TCEA1 ATXN7L1 ABHD14A CAPN12 TTC9 ATG9B DDX54 GOLGA8B RPAP1 DNAJC11 NAT10 CARF EARS2 RLN2 LAT HOPX ECHDC2 RNF26 CRYGS ZNF683 MTERF3 NAGPA TSPYL4 CD244 MS4A1 BEX2 CYP2E1 PCSK5 MAD1L1 EFNB1 GPATCH2 ALKBH8 TGFBRAP1 HSPA8 SETMAR GPR22 JMY RABL2B TJP3 NUBP1 GRWD1 VWCE LDOC1 ZNF480 CD4 MCOLN2 TXNDC16 DNAJB5 LLGL1 HOXC4 PRPF19 TARS3 AKAP1 TLE2 RPL14 SALL2 ITGB7 ACACB ATP6V0E2 PCCA KIR3DL1 SLC5A3 PTPN4 CCDC102A PNPO SETD1A RPL7 ARL14EP NUDT14 MORC2 B3GALT6 KANK1 C1orf21 TIGD3 RPL22 SPIN4 TRPM4 SUCLG2 GZMA DAGLA CALB2 ITGA4 ZNF91 DCTD TRMT61B ENPP4 CYP2R1 TRABD2A PRKAR1B CHCHD6 ANXA2R GIMAP7 PI16 PODXL2 ESYT1 INPP4B PRAG1 SCGB3A1 SEMA4F HAPLN3 BOD1 NDUFAF2 TNFRSF25 MICOS13 CACNA1H FOLR2 IL12RB1 SFT2D3 KIT AKR1B1 ZNF132 PELP1 ARMCX1 QRSL1 TMEM97 ICOS ORAI3 AHDC1 PRSS23 ZNF337 WDR90 NUP35 LGALS3BP ODAD4 PLXNA1 FLT3LG SEPTIN1 PTPRM SIRPG PHEX ZNF540 NDRG2 ARHGEF5 EXOSC5 BRIX1 ZKSCAN8 MFGE8 PYGO2 POLR1F CNR2 FLNB ZNF551 COLGALT2 ACOT4 TPBG NPTX1 AAAS SRR TTC39C SLC4A7 DOP1A TTC19 CRTAP TMEM41A ANKRD46 BCL11B BAG2 FAM135A USPL1 RTN4R PARM1 SLC25A51 FBL IPO9 NOLC1 ZNF570 ZNF17 POFUT4 GPR18 FBLN7 LCMT2 RPL12 EEIG1 VRK1 TMCO4 SPDL1 VPS51 RPL26 CD248 VPREB1 JMJD7 MDN1 NR2C2AP BYSL IVD ARMC5 TRMT11 LIMA1 IL10RA MRM2 TMEM263 GCAT RBAK MMP11 PLEKHF1 NUDCD2 CA5B EID2 COX20 CD1B GATD3 COMMD10 AHCYL2 SUPV3L1 CHST10 NAP1L3 CHN1 RAB30 PKD1 CCDC136 ACADSB EOMES TAMM41 PRR5L CPA3 RRS1 MORN3 TOGARAM1 NIF3L1 ARSK DPH7 APOM SPNS3 CCN3 SNURF ZNF404 SMIM11 TXK SIGIRR RPS14 GEMIN2 YPEL1 GSTM3 ZNF582 ZCCHC3 ADGRL1 NPAT SNU13 UBE2E2 SLC9B2 SLC12A4 IFIT1B IMPDH2 ABCB4 CLYBL PTGDS ACAD11 AMIGO1 DNAAF2 GSE1 ACTR5 ZFAND1 ZNF597 SNAP47 DBT ACADS GOLGA8A RPGRIP1 JADE2 CLASP2 SERPINA10 NOP58 PRKCH CIRBP SPIN2B C3orf18 RTP5 IFT57 PEA15 TCEAL3 SART3 ELAC1 IRF2BP1 TP53 SIRAL2 CAMTA1 CROT RPAIN WHAMM EDAR SLC25A38 GPA33 RADX CBLB FAM241B SRRD RASGRP1 USE1 AFG3L2 OSBPL3 PSMF1 PDE7B NIFK IFT25 RPS5 BRINP2 SSBP4 MCCC2 TIMM44 DYRK2 SYTL2 CLCF1 BTN3A3 DIS3L EPHA4 CNIH2 MIPEP HAUS5 RPUSD2 IFNG MPI ZNF175 PCED1B POLR3D DNMT1 HIP1R RPS4X MNAT1 EYA3 DENND5B STRADB CD8A ZDHHC1 CYP2U1 FAM117B PCBD2 PRKCE CUX2 SPON1 SDR39U1 DUSP14 B3GLCT MTCP1 DNASE1L3 FBLN5 TEF SAMD3 ZFP82 CRY1 TKTL1 CCR7 CD28 IL7 ZNF583 PARP3 CD3G ZC3H12B NPDC1 ZNF280B ARL4C LANCL1 AACS MRTO4 RCN2 WDR36 KLF12 AVEN ZNF575 NT5E SFMBT1 MRPS30 TMIE SLFN13 ZNF431 YPEL4 ARL17A BAG3 DHRS3 FAM234B IL7R DCAF1 PTK7 SH3PXD2A CLEC4C SPAG16 LRATD2 CD6 DDX47 ZNF79 TMED3 CASS4 PVRIG NCALD FDX1 ADPRM P3H2 ROBO3 ECI2 TBC1D4 FDXACB1 CCDC183 MRPL14 PACSIN1 MTX3 TYW3 NSA2 NRCAM BOLA1 SATB1 TRIM28 EEF1A2 PRF1 ANKRD36C TANGO6 RSL1D1 CAAP1 PRMT6 ZNF260 GPR174 PLEKHG4 ARTN TMSB15B BIVM ENDOG PTGDR2 PAQR3 RPS23 CHST12 CEP41 GGACT LBH LYRM4 LYAR TOX MAN2C1 SIRT4 RRN3 PDXP NOG ZNF416 BEX4 TARP KLRG1 ZNF202 ZNF136 DIP2C RECK TUBG2 C12orf57 SLAMF6 PAQR7 PPIL1 TNFSF8 PRIM2 CTSF ARMCX2 USP18 ANGEL1 JMJD4 CFAP95 TMEM237 THEM6 ALYREF GPD1L CRTAM DNAAF10 ZNF420 TC2N RPL28 KLRC3 TBC1D19 FASTKD2 TCOF1 ACOT1 MXD4 GPHRB TRIB2 SPINK2 EEFSEC ACY1 TMTC4 MRM3 SKAP1 CREBZF IDUA HKDC1 HOOK1 TCF3 MOB3B DGCR6 PLCG1 NIP7 TOMM40 RNF6 STAT4 CCDC107 SESN1 WDCP ZNF74 CLIP4 CCL28 ZNF689 RLIG1 STRBP TGIF2 PPP1R13B ZNF219 CMKLR1 DET1 SYNJ2 TAS2R14 ARK2C RNF125 RPF2 RIOX1 LRRN3 SUPT3H ISLR MIS18A CHRAC1 SLC7A6 CLECL1 SPICE1 CARNS1 ZNF256 SH3BP4 CAMK4 CLDN23 GPATCH1 ZXDA KLRC1 ZNF84 TMEM14A RPL23 BNIP3 ZNF286A FMNL3 CD69 EXOSC9 TMEM150A CD27 TCEAL8 RORC RNASEH2B AQP3 ABLIM1 MYL5 ACO1 IFT172 SLC16A10 HOXC10 DCLRE1A DPP4 RDH14 SHPRH MKS1 MTPAP PIGW EXOSC2 RNASEH2A PFAS ECPAS FCER1A LETMD1 RHOF ASCC2 NBL1 ZNF609 KIF20B ZNF519 SHISA2 HCST NOXA1 CFAP410 KAT6B SLFN5 S1PR1 MEGF6 SDAD1 ZNF134 NSG1 TADA1 DCAF16 RRP15 ITK TTC27 NSMF RDH13 SLC29A2 VENTX CCDC15 TRIM68 CENPK FAM24B SERPINF1 ACTL10 PITPNC1 ZNF184 ZNF792 BCAR3 DTYMK GATA2 ZNF154 POLL C9orf85 ZXDB OLFM1 GARRE1 CD7 DEXI EXPH5 CEP78 ITGB3BP ZBTB9 RNF157 OSGEPL1 MDFIC FIGNL1 TSPAN13 GIMAP5 CXCR6 ALDH1A1 FLYWCH1 DYNC2I1 GNG3 SLC29A3 CARD11 C17orf75 IL4 PAQR8 ELP4 GTPBP8 MEF2C MOK PPP3CC QTRT1 ILF3 SH3YL1 RBL1 TNFRSF21 PTPDC1 MRPL48 HSF2 PDCD2L BRD3OS HLA-DMB ADGRG1 RPAP2 DENND11 CENPL PMS1 RIMS3 EIF3F MRPL1 NPIPA1 LGALS2 ELAVL1 LMLN FBXO21 NIPAL3 RPL7A SRPRB ZNF329 TEDC1 TGFB3 FBXO32 TFB1M PHLPP2 GZMK RUNDC3A ARHGEF19 GLI4 KRR1 HLA-DQB1 CFAP68 DENND2D KIF5C TNFRSF13B APBA2 CTSO COQ7 MTRFR EMC1 RXYLT1 NAXE EID3 MYO9A GEMIN4 SIDT1 CABLES2 DRD4 AGMAT SMYD3 SLC4A4 TMEM200A SLAMF1 ST8SIA1 AQP12B PTGDR BCAS4 POLE3 MAK16 RTBDN PPAN MTG1 HNRNPA1L2 DCAF4 PRPS1 SHROOM4 NUP205 SLC25A4 TAF8 RAB40B CCDC28B TRMT61A YAE1 MPV17L2 GRAMD2B ZNF275 OBSCN RAD51C TXLNG NUP210 ZZZ3 IMP3 PALB2 RGCC CD40LG
Column: 10067_2025_7574_MOESM8_ESM.xlsx-Sheet1-Down_regulated_DEGs_of_KD

Paper: PMC12518476 (part 1 of 2)
